Paper: PMC12624637
Gene lists read by software from the paper's tables and supplementary files (Rummagene). Names were converted to human gene symbols, whatever the organism studied; row order is not kept.

Column: mmc3.xlsx-Sheet1-STable_2_Differential_expressed_genes_in_Lipogenesis_pathway_between_Reference_Allele_and_Variant_Allele
Genes (49): IGF1, RPS6, NR1H2, NR0B1, AGPAT2, ACACA, SP1, IDH1, PPARGC1A, SREBF1, FTO, SHBG, NR1H3, CD68, APOB, FASN, AR, LPIN1, BRCA1, HOXB13, IDH2, CHUK, GHRL, PFKFB2, MLXIPL, EIF2AK3, ENHO, TRIB1, SCD, INSIG1, ACBD3, PIK3CA, PPARG, MTOR, NOS3, SMARCD3, TRA2B, HNF4A, PRL, EPAS1, MORC2, TUT1, HK2, MRC1, OLR1, ANGPTL4, PRKACA, PPARD, NAMPT

Column: mmc4.xlsx-Sheet1-STable_3_Differential_expressed_genes_in_Autophagy_between_Reference_Allele_and_Variant_Allele
Genes (115): NPC1, ANXA7, AMBRA1, ARSA, MAP1S, NHLRC1, CLEC16A, MAP1LC3C, TMEM208, RAB33B, EPG5, ATG4D, TOLLIP, TBC1D17, ULK1, FUNDC2, FOXO1, XBP1, FNBP1L, IRGM, WIPI1, ATG12, LIX1L, GABARAPL2, SESN2, DAP, ULK3, TMEM74, SPATA18, RNF185, MAP1LC3A, OPTN, CLN3, TECPR2, RGS19, ITGB4, PINK1, STK11, ESRRA, BECN2, ATG2B, USP10, C9orf72, ABL1, GABARAPL1, BNIP3, WIPI2, TMEM59, PARK7, BECN1, WDR45, GABARAP, MAP1LC3B, SIRT2, WDR45B, ATG2A, PIK3CB, ATG3, PIK3R4, PIK3C3, ATG7, RAB1B, RAB24, HAP1, ATG4A, SRPX, SQSTM1, HDAC6, RNF41, TBC1D5, ATG4C, S100A8, RAB12, ARSB, DRAM1, ATG4B, PRKAA2, NBR1, MARK2, ATG10, USP13, TRAPPC8, S100A9, LRRK2, ATG5, ILRUN, TBC1D25, ACBD5, EVA1A, PRKAA1, UVRAG, MFN2, ATG14, BNIP1, ZKSCAN3, TM9SF1, IFI16, LAMP1, FIS1, FUNDC1, FBXO7, ATG9A, RAB1A, PTPN22, WDFY3, VPS51, CISD2, SUPT20H, LAMP2, VMP1, USP30, TECPR1, TFEB, MAP1LC3B2, EI24
